Gene lists read by software from the paper's tables and supplementary files (Rummagene). Names were converted to human gene symbols, whatever the organism studied; row order is not kept.

Genes (68): AQR, DDX1, DDX10, DDX17, DDX18, DDX19A, DDX19B, DDX20, DDX21, DDX23, DDX24, DDX25, DDX27, DDX28, DDX31, DDX39A, DDX39B, DDX3X, DDX3Y, DDX4, DDX41, DDX42, DDX43, DDX46, DDX47, DDX49, DDX5, DDX50, DDX51, DDX52, DDX53, DDX54, DDX55, DDX56, DDX59, DDX6, DDX60, DHX15, DHX16, DHX29, DHX30, DHX32, DHX33, DHX34, DHX35, DHX36, DHX37, DHX38, DHX40, DHX57, DHX58, DHX8, DHX9, DICER1, EIF4A1, EIF4A2, EIF4A3, IFIH1, IGHMBP2, MOV10, MOV10L1, MTREX, RIGI, SETX, SKIC2, SNRNP200, SUPV3L1, UPF1
Column: Table1.DOCX-0-RNA_Helicase
Caption: Click here for additional data file

Genes (44): AQR, DDX1, DDX10, DDX17, DDX18, DDX19A, DDX19B, DDX20, DDX21, DDX23, DDX28, DDX31, DDX39A, DDX39B, DDX3Y, DDX4, DDX41, DDX42, DDX43, DDX46, DDX47, DDX50, DDX52, DDX53, DDX54, DDX56, DDX59, DHX15, DHX16, DHX32, DHX36, DHX38, DHX40, DHX58, DHX8, DHX9, DICER1, IFIH1, MTREX, POLD3, SKIC2, SNRNP200, SUPV3L1, UPF1
Column: Table1.DOCX-0-Alias
Caption: Click here for additional data file

Paper: PMC9133428
